Paper: PMC5427493
Source: Rummagene, which extracts columns of genes from supplementary tables. Genes are given as human symbols even where the study used another organism, and not in the table's order.

Column: 1525TableS2.docx-0-Gene; 1525TableS2.docx-0-of_SNVs_-_1Mb
Caption: Click here for additional data file
Genes (11): GJC1, PRL, ACE, PTPRT, PRKCE, GFAP, THRA, BAK1, PTPN14, AHCYL1, SALL3
